Paper: PMC8375387
Gene lists read by software from the paper's tables and supplementary files (Rummagene). Names were converted to human gene symbols, whatever the organism studied; row order is not kept.

Column: Table_1.DOCX-2-Gene_Symbol
Caption: Hif2a-KD cells while 353 genes were down-regulated. These differentially expressed genes were presented in **Supplementary material**  Click here for additional data file
Genes (10): ADORA3, CD163, KCTD14, MGST1, PLA2G3, PROK2, RNASE2, SERPINF2, SPOCK1, TRIB3

Column: Table_1.DOCX-3-Gene_Symbol
Caption: Hif2a-KD cells while 353 genes were down-regulated. These differentially expressed genes were presented in **Supplementary material**  Click here for additional data file
Genes (10): APLNR, CCL3L1, CCL3L3, CCL4L1, CXCL10, DEPP1, GZMB, IFNG, PDK4, TNFAIP3
